Paper: PMC3913943
Gene lists read by software from the paper's tables and supplementary files (Rummagene). Names were converted to human gene symbols, whatever the organism studied; row order is not kept.

Column: bcj201374a.nxml--Mutation
Caption: (hazard ratio=2.307, 95% confidence interval=1.410–3.775, P=0.001) in addition to older age and NRAS mutation (**Table 5**)  Multivariate analysis (Cox regression) for the overall survival in MDS patients with normal karyotype (N=242)Age⩾50 yearsASXL1RUNX1NRASEZH2IDHSRSF2
Genes (11): DNMT3A EZH2 JAK2 KRAS NRAS RUNX1 SETBP1 SF3B1 SRSF2 U2AF1 WT1

Column: bcj201374a.nxml--Variablea
Genes (5): ASXL1 DNMT3A NRAS RUNX1 SRSF2

Column: bcj201374a.nxml--Variable
Genes (5): ASXL1 EZH2 NRAS RUNX1 SRSF2
